Paper: PMC8325261
Source: Rummagene, which extracts columns of genes from supplementary tables. Genes are given as human symbols even where the study used another organism, and not in the table's order.

Column: pnas.2025570118.sd02.xlsx-Sheet1-Unnamed_2
Genes (22): BTLA CD160 CD19 CD24 CD27 CD274 CD28 CD38 CD44 CD69 CD70 CXCR3 ENTPD1 ICOS ITGAE KLRG1 NT5E PTPRC SLAMF1 THY1 TIGIT TNFRSF18

Column: pnas.2025570118.sd02.xlsx-Sheet1-LLC_FLOW_antibodies
Genes (14): CD38 CD4 CD44 CD69 CD8A CD8B ENTPD1 IFNG IL2 ITGAE PTPRC THY1 TNF TRB
